Paper: PMC11988960
Source: Rummagene, which extracts columns of genes from supplementary tables. Genes are given as human symbols even where the study used another organism, and not in the table's order.

Column: ijms-26-03145.nxml-Table_3-Genes
Genes (16): CH25H, DAW1, FAM50A, FEZF2, FOSB, GNG3, KNDC1, LBP, MYBPC1, NEFM, NPIPA8, NR1D2, RNF208, RPS26, RSPO4, WIF1

Column: ijms-26-03145.nxml-Table_4-Genes
Genes (18): BRSK1, CD320, DDIT4, DNER, KIF5A, KLHL3, MAST4, MSANTD3, MX1, MYC, NSMCE3, OPTN, PTPMT1, RALA, RALB, TGM2, VSNL1, ZC3H13

Column: ijms-26-03145.nxml-Table_5-Genes
Genes (19): ACAN, B3GNT9, CLU, EPS8L2, FGFBP2, FIBIN, ITIH6, MIA, MTARC1, NOTUM, PANX3, SCRG1, SCX, SHISA4, SLC38A3, SNORC, STC2, TRPV4, VAT1L
